Paper: PMC8359304
Gene lists read by software from the paper's tables and supplementary files (Rummagene). Names were converted to human gene symbols, whatever the organism studied; row order is not kept.

Column: 12916_2021_Article_2039.nxml--Nearby_gene_s
Caption: combining results of our study and GWAS results from EAS and PGC2 European samples (59,9**1**)  New genome-wide significant loci identified in this study (a total of 17 novel risk loci)SHISA9SF3A1, CCDC157, RNF215, SEC14L2, MTFP1, SEC14L3, SEC14L6, GAL3ST1, PES1, TCN2, SLC35E4, DUSP18, OSBP2, MORC2SUCLA2P2AGAP1LPPPGM2NAA11PPP2R2BSAMD3,TMEM200AUTRNTRA2A, FAM221A, STK31ACTL6B, GNB2, GIGYF1, POP7, EPOPTPRDASIC1, SMARCD1, GPD1, COX14, CERS5, LIMA1LINC00571GTF2A1,STON2PHACTR3
Genes (9): NAA11, LPP, SHISA9, PHACTR3, AGAP1, PPP2R2B, PGM2, PTPRD, UTRN

Column: 12916_2021_2039_MOESM1_ESM.doc-1-Gene_symbol_1
Caption: used for phasing the genotype data of each chromosome. The reference panel from the **1**  Additional file 1: Figure S1. The flowchart of our quality control steps. Figure S2. The PCA results of the GSA group (831 cases and 1,700 controls). Figure S3. The PCA results of our samples (genotyped with ASA SNP array) and subjects from the 1000 Genome project (including CHB, CHS, JPT, CEU and YRI). Figure S4. The PCA results of our samples (genotyped with GSA SNP array) and subjects from the 1000 Genome project (including CHB, CHS, JPT, CEU and YRI). Figure S5. The Quantile-Quantile plots of our Han Chinese samples. Figure S6. The allelic frequency of rs57016637 in global populations from the 1000 Genome project. Figure S7. The Manhattan plot of meta-analysis result of our Han Chinese samples and East Asian samples (26,271 cases and 40,071 controls). Figure S8. The locuszoom plot of rs3845188 (P = 6.50 × 10-8, OR = 0.91). Figure S9. Tissue and cell-type enrichment results. Table S1. The detail association result of the new genome wide significant loci identified in this study in different meta-analysis datasets. Table S2. Genes associated with the 17 newly identified lead SNPs in the human brain tissues. Table S3. Expression analysis of the potential eQTL target genes (of the newly identified lead SNPs) in schizophrenia cases and controls. Table S4. The MAGMA gene set enrichment analysis result (items with FDR < 0.10 were listed). Table S5. The TWAS result. Significant genes (after Bonferroni correction) were listed
Genes (31): GNB2, STON2, ACHE, DIP2B, ACTL6B, ATF1, TSHR, PILRA, PPP1R35, CEP128, TMEM200A, FAM221A, ZSCAN21, ERCC4, PPP2R2B, STK31, COX14, GIGYF1, SPATS2, JAKMIP2, PGM2, TRIP6, AP1S1, NELFCD, ZCWPW1, ASIC1, TFR2, CERS5, TBC1D1, SLC12A9, PHACTR3

Column: 12916_2021_2039_MOESM1_ESM.doc-2-Gene_Name
Genes (14): DIP2B, TRIP6, ASIC1, TMEM200A, PPP2R2B, PHACTR3, ACTL6B, PILRA, STON2, TSHR, CEP128, SLC12A9, ZCWPW1, GNB2

Column: 12916_2021_2039_MOESM1_ESM.doc-4-Gene_name
Genes (71): MED30, STON2, SDCCAG8, NT5C2, PCDHA13, PCDHA8, GATAD2A, H4C8, MCHR1, NDUFA2, THOC7, LIN28B, MAN2A1, LY6H, CNTN4, SLC9B1, RCBTB1, ELOVL7, PHETA2, CPNE7, CEP170, PDF, ITIH4, TYW5, RILPL1, ZMAT2, NEURL1, C5orf63, GLT8D1, BTN3A3, VPS37A, PCDHA7, ACADVL, ATP5MK, SLC45A1, SNAP91, IK, NEK4, ELOVL1, ATF6B, ZSCAN23, HSPA1L, ZNF184, TSHR, SFMBT1, SATB2, KMT5A, PCDHA2, PTBP2, PCDHAC1, COG8, MED8, RNF111, DDAH2, ZNF165, WDR55, PGBD1, CUL9, FANCL, MPHOSPH9, STIMATE, NIP7, XPNPEP3, ZKSCAN3, PPP1R13B, AKAP10, TMEM81, NAGA, TAP2, CLCN3, CPEB1
